Source: Rummagene, which extracts columns of genes from supplementary tables. Genes are given as human symbols even where the study used another organism, and not in the table's order.

Genes (6): RRM2, KRAS, ABL1, PKN3, PLK1, SETD2
Column: fmolb-11-1447953.nxml-TABLE_1-Target

Paper: PMC11442288
